Paper: PMC5358891
Source: Rummagene, which extracts columns of genes from supplementary tables. Genes are given as human symbols even where the study used another organism, and not in the table's order.

Column: pgen.1006641.s006.xlsx-Down_reg_in_macs-hgnc_id
Caption: CSF1. These promoters and their expression values in all samples analysed are shown in **S4 Table**  Genes differentially repressed or induced by CSF1, and annotation of association with IBD susceptibility loci.(XLSX)  Click here for additional data file
Genes (600): OLIG1, TNFAIP3, NLRP1, OTUD1, TMSB4X, RABGAP1L, CLEC7A, RAP1GAP2, CREB5, IRAK2, PLAGL1, IFRD1, IL1B, NR4A1, ADORA2A, BOLA1, CBFA2T3, SMAP2, ANKRD44, C19orf38, DUSP22, ADGRE3, DRC8, CD69, CCR7, MPP7, ICAM3, NR4A2, PIM2, CYRIA, SLC22A4, CA5B, PIM3, IER3, UTY, CD5, AMPD2, ARRDC2, STK38, SIGLEC10, PRDM1, NR3C1, PHF19, PTGDR2, FOSB, DDX21, CXCR4, DRAP1, ZHX2, SLC49A4, LYPD2, FGFBP2, BCL3, NEDD9, VCAN, FCN1, KLF4, NLRP12, NINJ1, AKAP13, PADI4, ULK1, FCAR, DDIT3, CLEC4D, ITGA4, EXT1, CARS2, IRAG2, CSAD, C11orf21, TGOLN2, CCL3, EGR1, GBP2, MADD, TMEM154, PLAAT4, SRBD1, STEAP4, PPP1R16B, TRABD, PSMB8, CHST2, TNFAIP6, SCIMP, AQP9, GABPB1, FAM117A, ARL4C, CD79B, ADGRE1, SIDT2, ANKRD13D, CASP5, EPC1, HMGB1, RRP12, GPBAR1, CALML4, CD48, C11orf96, GPR132, PLK2, DGKD, RAB29, CEP63, IL32, DUSP1, PRKCE, MYO15B, MANBAL, PELI2, MAP4K1, IRF4, NFKB1, OAS1, SNAI1, POU2F2, LAMA2, ARL4A, RPS15A, CHN2, UBXN11, GNG2, NOCT, MAPK6, NBEAL2, SH2D1B, CSK, KLF7, CST7, ABI3, JUNB, RPGR, PRKAG2, NOD2, STING1, MAPKAPK3, ITGAL, PPP1R15A, SORL1, VIPR1, S100A11, SIPA1L1, GPR35, PLCB1, ARHGAP27, ABTB3, CDC42EP4, VEGFA, KLF6, CEBPD, IL2RB, P2RY13, SEMA4D, PLAGL2, RGS14, C4orf33, SEPTIN9, NBN, RASAL3, CCR2, CORO1A, CREB1, CRIP1, MX2, CYFIP2, L3MBTL3, ETV3, LYST, COQ2, ZFP36, TJP2, SECTM1, CD244, NSMCE3, FOSL2, EREG, TNFRSF14, CELF2, S100A12, ATP2B1, TBK1, TREM1, GABBR1, MECP2, LILRA5, IER5, CD55, SIGIRR, F5, CREM, RIPOR2, S100Z, MIDEAS, ZEB2, FPR1, JUND, NXT1, PGGHG, DYSF, BIN2, CLEC4A, FRAT1, CD1D, HSH2D, C9orf72, THAP9, FOXO1, CXCL2, CIDEB, NKG7, NUAK2, SMAD3, RLIM, ICAM2, EMP3, CD93, PIGA, RUNX3, AP1S3, STK17B, CDKN2D, ZNF385A, MTPN, HCAR2, ST7L, LILRB2, IFITM1, TANK, HIVEP2, ZNF703, NUP214, SLC9A8, HCAR3, ZNF92, PTGER2, SYAP1, CDC42EP3, VAMP5, RPS4Y1, CENPC, RPL34, IMPA2, NAAA, IL1A, IRF7, CAST, RFX2, ERLIN2, CRISPLD2, GAPT, SPOCK2, HIF1A, TM2D3, HIVEP1, GALNT3, TENT5C, P2RX1, NLRP3, OASL, MARCKSL1, ELF2, MYO1G, CST3, BCL2L11, CD247, CASP8, ETS1, SYTL1, ARHGEF3, PRKCH, PLK3, RIN1, TLE4, GBP1, RASGRP4, TXNIP, DOCK2, FOS, KSR1, SMCHD1, SPIDR, PNPLA8, CD7, TNRC6B, OSBPL5, CLIP4, CEBPB, STX11, BATF3, COTL1, LIMD2, RORA, PARVB, MXD3, IRF2BP2, C21orf91, SVIL, RASSF5, KLF3, ASGR2, NRGN, PLAC8, SERPINB2, FGD2, TMEM170B, NR4A3, TNF, CTSW, RPS3A, MIDN, NR1D2, CCNL1, SLC7A5, TMEM165, PELI1, TRIM22, FYN, VNN2, RAB37, IFITM3, DENND3, GLUL, ING1, ADAP1, DDX24, FPR2, CLK1, LCP2, SNX20, LTB, UBE2D3, SULF2, RNF19B, JAK3, EHD1, RGS18, LIPN, PIK3CG, ID1, GADD45B, DDX39A, FTH1, SRSF5, S1PR3, FAM117B, IFIT2, PFKFB3, NAMPT, ADRB2, ST3GAL1, RBBP6, BAZ1A, CCDC88C, BANP, CXCL10, CX3CR1, TUBGCP2, GZMB, PID1, RIPK2, TRDMT1, ERN1, TCF7, ZBTB25, FBRS, RPS6KA5, FGL2, EEF1A1, NFIL3, PTGS2, SIPA1, KLF10, RNF24, VSTM1, SLC2A6, ECE1, FAM53B, TSPYL2, SH2D3C, ATG2A, HES1, LETM2, LFNG, SSH2, PLD4, ARMH1, CDC42EP2, SNRK, GNLY, MS4A7, ZNF487, CLEC2B, ARL5B, BACH1, TESC, ZBTB10, LILRA1, CRY2, RHOH, CD300E, TNFSF10, TGFB1, MCTP2, JMJD1C, GPR183, UNC119, CFP, TMEM131L, KLF2, UTRN, DENND4A, THBS1, GBP4, CYSLTR2, BHLHE40, AOAH, RNF167, JMY, RNF144B, CCM2, ABCA1, H2BC26, SLC25A37, G0S2, HNRNPDL, DGKA, PER2, RBP7, NRG1, SLCO3A1, TRAF1, GLT1D1, TRAF3IP3, HIP1, FOXP1, HES4, AIF1, JAML, TLE3, BCL11A, IRF1, KDM4C, TMEM71, ERICH1, GAS7, JUN, EPM2AIP1, PPCDC, AKNA, CALHM6, KLHL21, SIK3, WARS1, FFAR2, TNIP1, PDP1, PCGF5, TCF7L2, S100A9, IFFO2, IFITM2, STAT4, FRAT2, APOBEC3A, SOCS3, JADE1, DEDD2, CSRNP1, JMJD6, TAMALIN, VIM, PRMT2IP, CD3E, CLEC4E, MTSS1, LRRK2, APOL3, MCL1, IFI30, RNF19A, IPCEF1, CITED4, IRS2, TSC22D2, FLT3LG, FCGR2A, SELL, RASGRP2, VOPP1, ING3, P2RY10, AHR, NFKBIA, TMEM63B, GCH1, PTPRCAP, FAM110A, CEACAM4, SRGN, CD101, BCL6, CYLD, HIPK3, MALT1, NFKB2, PATL2, MSL3, CHMP1B, RGCC, NFAT5, NFE2, SCLT1, IL6, LGALS2, MOB3A, BTG1, CDKN1C, FGR, PNRC1, NEURL1, SLC24A4, CDK2AP1, TAGLN2, CXCL8, MTMR11, DUSP6, AZIN1, PTX3, SIK1, MYO19, CYTIP, TNFRSF8, THAP2, VSIR, GRK2, CDKN1B, RASGEF1B, NFKBIZ, SP3, SPI1, FOLR3, QKI, MEFV, RCBTB2, HS3ST3B1, CEP85L, PDK4, CHD2, MYLIP, S100A8, TSPAN32, ETS2, KBTBD2, RHOB, PMAIP1, RFX3, ICAM4, TPPP3, SGK1, NR1D1, CREBRF, ZCWPW2, MACF1, MASTL, CLEC12A, TSC22D3, RGS2, TAGAP, RNF138, WRAP53, GRK6, SH3KBP1, OSM, RARA, LST1, CCL20, TGIF1, SESTD1, ZFAND2A, RAB24, DDX3Y, DENND5A, MAP3K8, TICAM1, SIRAL2, TLNRD1, SMARCD3, YPEL5, PHACTR1, EGR3, PDE4B, CPEB2, BIRC3, CIMAP1B, MED13L, PER1, ATG7

Column: pgen.1006641.s006.xlsx-Up_reg_in_macs-symbol
Genes (658): C1QB, SLC16A10, VWA5A, CCL7, PPFIBP1, TXN, MCOLN3, NCS1, PCYOX1, AIFM2, NUPR1, LRP1, CCND1, GATM, GALNT12, NRP1, C1QA, MT1E, ALCAM, TNFSF14, TTC7B, ANLN, DNASE2B, CCL18, CTNS, IL1RN, ADORA3, MAGED1, TAPBP, SLC11A2, DHCR24, KITLG, ERMP1, GREM1, SEMA7A, ACSS2, GNPDA1, HNMT, ACAT2, LGMN, UBASH3B, GUSB, CAST, HS3ST2, TCEAL9, SCARB2, SLC1A4, CYSTM1, ABL2, ST6GALNAC4, ACP2, ACOT7, NQO1, GSN, ENPP4, CEP55, PLBD2, COPRS, PLA2G15, BCL2L1, PPP2R3A, HSD17B14, UGDH, GAS6, METAP2, RARRES1, CYP51A1, KCNJ5, EEPD1, LSS, SLC48A1, CMTM8, MT1G, GSTM4, SCG5, USP2, GLMP, FAM3A, RAB13, H2AC14, MFSD12, SPATS2L, PARVG, ALAS1, GPX3, HSPB1, P2RY11, CTSL, KCNMA1, GCLM, TSPAN15, NCEH1, ACOT13, PDIA6, DHRS3, CCL24, TTYH3, ME1, PXDC1, NPC1, PXN, ADAP2, CNIH3, SC5D, DHCR7, SLC6A8, MSR1, SLC7A11, MDFIC, MT1F, IGFBP4, APOC2, CA2, SDS, PPP1R18, PLK1, KCNN4, ALDH7A1, MT1H, SLC7A8, FDXR, FRMD4A, UNC13D, PLA2G7, ATP13A3, PCLAF, PRXL2B, FAIM, EPDR1, BMP2K, MICA, CYP27A1, SNCA, PLAU, SLC12A5, PLTP, PCDHGC3, TMEM91, SLC25A6, PC, MGAT5, RNF213, ITGB1BP1, LIMK1, NUSAP1, PROCR, COXFA4L3, SUCNR1, UBE2C, RTN4RL2, HNRNPUL2, P2RY6, SPARC, CSF1, MBP, MICU1, ITGB5, DBI, KIFBP, JAKMIP2, UBE2D2, SLC38A6, MIPEP, BIRC5, ADAM9, C1orf54, GM2A, LAMP1, NFE2L1, NUMB, IDH1, MT1X, TUBA1A, LITAF, SLAMF9, PTGR1, TMEM86A, DNAJB5, SPR, ITGB3, APOE, TBC1D2, GIPC1, UNC13B, ACOX2, HAMP, MDH1, SLC1A3, ID3, ADTRP, TMEM230, RRM2, CBR3, HPGD, EPHX1, FPGS, RGL1, PIR, ABHD12, SHTN1, TRPV2, NR1H3, PLD3, PPIC, SLC16A3, SYNCRIP, BLNK, TCEAL4, MARCO, DHRS9, GJB2, FABP3, PPARG, MMP9, DHRS11, MRC2, SLAMF6, PTPRM, DLGAP4, PRKAR1A, ITGA6, CD81, CD109, SLC29A3, FDX1, TACSTD2, CNRIP1, NMRK2, FUOM, ACP5, FNIP2, SLC25A35, ADRA2B, SIL1, FBP1, CCR1, OCSTAMP, TFPI, SULT1C2, MYO1E, PCK2, UBTD1, ARHGAP10, GBA1, TRIM47, ADAMDEC1, SCARB1, CYP27B1, SPINT1, ZYX, TNFSF15, APEX1, MDM2, SLC2A8, STMN1, ATP1B1, GPC4, C1orf122, AKR1A1, SH3PXD2B, GDF15, APBB2, YPEL4, ARHGEF11, PDIA4, ZMAT3, SQLE, AK3, CTTN, GCLC, RPS6KA1, PPBP, MATK, HSD3B7, MMAB, FGFR1, CD9, STX4, AHNAK, TM4SF19, SPP1, CMKLR1, HSD17B12, RTL8B, HSD17B4, COL8A2, EGR2, ACE, MFHAS1, SPECC1, SCD, RNF128, TIMP2, CXCL5, SDC2, GAL3ST4, RGS16, FRMD4B, MMD, CYP4V2, NDRG2, CD276, BCAP31, MGST1, CXXC5, ASAP1, UGCG, NEK6, PON2, CRABP2, PROS1, CCL13, LXN, EOGT, CDT1, CD99, LIMA1, HAVCR2, HCFC1R1, NMT2, CDK1, CHLSN, CPM, TOP2A, LHFPL2, TNFRSF14, GNAS, GGH, CERS2, ABCC3, ITGA3, CCL2, DUSP14, TBC1D16, GALM, MYOF, MAP7, LAIR1, MYBL2, FAH, LILRB5, TMEM273, VEGFB, SNX10, FABP4, TACC3, MNMIP1, ST6GALNAC6, SRPK2, IFI16, CSTB, C1QC, AFAP1L1, ASPHD1, DOCK3, LACC1, ZWINT, DOCK1, CCNB1, SLC28A3, VAT1, FBXO38, ARMC9, ABLIM3, OCIAD1, CDCA7L, NPL, FADS2, TPM4, GPR68, ACOT2, GCHFR, TNS3, ST14, LGALS9, AGRN, CTSB, SLC37A2, GNS, PDLIM4, MMP2, PTGS1, CYB5A, MGLL, PLXND1, COX5B, TGFBR1, FLNA, FSCN1, TNFRSF12A, STRBP, MAF, BDH1, BCAR3, BSCL2, PTMS, SLC46A1, SERINC2, DEPP1, MMP14, LIPA, SPRY2, SORBS3, MPND, MAPK13, SLC37A4, CCL22, H2BC14, TPX2, ZNF366, MYOZ1, SCIN, TGM2, TREM2, GNPTAB, TNFRSF21, FARP1, FCHO2, ZNF438, UBE2D3, LAT, RRAGD, BEX3, RAB3IL1, SLC39A8, MFSD1, ETV5, PCSK6, RPL37A, CYFIP1, ASPH, RPL6, SLCO4A1, TK1, TYMS, MYL9, RB1, FADS1, AP1S1, CAVIN3, LYSET, NDUFAF6, ENC1, OLFML2B, ENG, RNASET2, TEX264, CCNB2, DEK, NCK1, VSIG4, CTSK, CHI3L1, PRAG1, TRIM54, SLC30A3, TMEM117, HPGDS, SCP2, MMP19, HTRA4, TMBIM1, MRPL40, EMILIN1, BOLA3, PANK3, TNS1, MITF, PEA15, BCAR1, SLAMF8, TSPAN4, MSMO1, IGF1, BHLHE41, TUBG1, FABP5, C3, GAL, CLTC, QPRT, EMP1, PTPRO, CCDC9B, SEPTIN11, COLEC12, CREB3L2, MS4A4A, MERTK, COL6A2, EPB41L2, NRP2, PDCD1LG2, SIRPA, GSDME, ARHGAP31, FUCA1, PPP2CB, B3GNT7, PDPN, WDFY4, HSD11B1, NOS1AP, ADO, TUBA1C, EPB41L1, TFRC, KLHDC8B, CLDN12, RIN2, SIGLEC15, FASN, FOLR2, LAPTM5, SPON2, DAB2, NCAPH, UGP2, SPRED1, TXLNA, TSC22D1, TIMP3, SLAMF7, EPHB2, TMEM33, TDP2, ALK, PMP22, IFI27, RAI14, FCMR, FN1, SLCO2B1, ZNF219, CD163, CCNA2, CADM1, OPTN, HTRA1, CIAO1, IL18, LPL, ECM1, KCP, STARD13, COL6A1, RPS6KA2, EBP, CD84, CAPG, SELENOH, CXCL16, FPR3, TMEM37, TPRG1, CFAP68, SDC3, RASGRP3, A2M, MYO1D, CCND2, CD274, S1PR2, HACD3, DDAH2, TRIP6, STEAP3, LILRB4, ACTN1, LGALS3BP, TMEM97, RACGAP1, HEXA, PRXL2A, CD59, MREG, CTSZ, IARS1, SELENOP, CREBL2, SLC9A7, ITGAX, TCF4, ARHGAP22, NABP1, FURIN, MSC, C2, CD200R1, ALDH5A1, PHLDA3, MTMR2, YWHAZ, TXNRD1, UCHL1, CDH23, SNX24, SLC2A5, PRDX1, CYP1B1, FAM111A, PTGDS, MMP7, KIFC3, QPCT, AQP9, DUT, ADCK2, APOC1, EPAS1, SLC15A3, TNFSF13, ATP6V0D2, CCR5, SEZ6L2, CLDN23, TRIR, AMZ1, SPOCD1, ERG28, TLN1, SEPTIN9, SLC25A23, GRAMD4, CORO1C, C1orf21, GPR34, PODXL, SLC49A3, GNA11, RASAL2, PHF23, CHIT1, SLC26A11, SRD5A3, OSBPL9, CLEC5A, ARHGEF18, ACO1, ANKRD40, ELOC, HS2ST1, GPNMB, CTSD, ARHGAP18, CD63, NES, MRAS, RAB38, DENND2D, TMT1B, DCSTAMP, PLPP3, ABR, CLU, FECH, RNASE1, BCAT1

Column: pgen.1006641.s006.xlsx-Up_reg_in_macs-hgnc_id
Genes (659): APBB2, STRBP, ASAP1, CNRIP1, UGP2, MAPK13, TUBA1A, CA2, CIAO1, SLC25A6, ALCAM, CCNB1, SIRPA, ERMP1, SLC39A8, TPX2, PPP2R3A, IFI16, PLAU, NRP1, C3, SPOCD1, PDLIM4, CMTM8, CBR3, MIPEP, CDCA7L, PANK3, LAT, TCEAL4, RAB13, SPR, VEGFB, GLMP, SLC28A3, UBASH3B, SLC37A4, IDH1, SLC26A11, RIN2, FURIN, CLTC, PDIA4, CSF1, SQLE, ENPP4, FAH, MSR1, TMEM37, RB1, HSD17B12, PTMS, BCAT1, SCD, AP1S1, CYP4V2, MDM2, TSC22D1, ZMAT3, OPTN, OSBPL9, NFE2L1, RRM2, MITF, ACP2, ST6GALNAC4, RNASET2, TPM4, HCFC1R1, TM4SF19, CYP1B1, DHRS3, OCSTAMP, CTSB, CAPG, ELOC, SERINC2, NDUFAF6, TNS1, SNCA, PMP22, CCND1, PARVG, SLC2A8, APEX1, ADRA2B, CDH23, H2BC14, CSTB, HEXA, MNMIP1, TRIM47, PPP1R18, CTNS, BIRC5, HSD11B1, SLC29A3, C1QA, SIL1, PXDC1, ACOX2, DBI, TTC7B, LPL, SLC37A2, COPRS, SPINT1, MRPL40, ARHGAP22, MTMR2, RAB38, SLC46A1, CD200R1, CD63, CYP51A1, FRMD4B, UNC13D, RPS6KA2, ADCK2, SCARB1, RACGAP1, AFAP1L1, SLC15A3, ALAS1, JPT2, CXCL16, SLC6A8, MYBL2, MSC, FLNA, LIMK1, FADS1, KCNN4, HAMP, NUMB, PPBP, SPARC, MT1F, SPP1, SLC25A23, MYOZ1, TBC1D16, GPC4, CCDC9B, LAMP1, NUPR1, TMEM91, SHTN1, MREG, TGFBR1, TK1, ARHGAP18, GRAMD4, GIPC1, TNFSF15, CXCL5, GNS, HNMT, ANKRD40, CLDN12, NPL, HTRA1, VSIG4, LSS, EPHX1, ADAP2, GCLM, SELENOP, AHNAK, BLNK, DHRS11, FABP5, CD99, RAI14, PPP2CB, ADAMDEC1, SLAMF9, ACP5, UGCG, MFSD12, C1QC, BCAP31, SLC30A3, PHLDA3, GDF15, PLBD2, DLGAP4, FPGS, LYSET, AMZ1, SIGLEC15, FRMD4A, UBTD1, MICA, ETV5, ACOT13, SPRED1, ITGAX, ABLIM3, ADORA3, APOC2, A2M, MRC2, MMP2, SPECC1, CLEC5A, IFI27, GAS6, EPAS1, SLC25A35, GPAT3, UBE2D2, MT1H, UCHL1, GPNMB, GNAS, NPC1, UNC13B, ENG, ITGA6, CPM, CCNB2, CXXC5, SDS, PPIC, RRAGD, NDRG2, SLCO2B1, PON2, P2RY6, EGR2, ABCC3, PTPRM, GATM, TGM2, NEK6, KITLG, ZNF366, UGDH, MYL9, PROS1, C2, CERS2, TAPBP, IL18, MCOLN3, HAVCR2, TYMS, FDX1, SCP2, GUSB, SLC48A1, DEPP1, CYP27A1, KLHDC8B, CD9, SPATS2L, RGS16, ANLN, WDFY4, SLC7A8, CHIT1, PPFIBP1, NMRK2, PLD3, C1orf54, CHLSN, GSTM4, SPRY2, AQP9, CD163, LAPTM5, MT1E, PCK2, LGALS9, SCIN, CCR1, PEA15, DHCR24, DHCR7, MYOF, TMEM86A, TDP2, MS4A4A, TUBG1, TNFRSF21, GALM, COL6A1, MMP9, ID3, PCDHGC3, PIR, TFPI, PLK1, BSCL2, ACSS2, MMP7, CCR5, CCL22, MBP, VWA5A, FUCA1, FAIM, CADM1, CRABP2, SLC11A2, RPL37A, FUOM, IL1RN, FABP3, SEMA7A, GSDME, MYO1E, EPHB2, RNASE1, AIFM2, ARMC9, APOC1, TXN, NMT2, ACE, DEK, GJB2, RTL8B, CYSTM1, APOE, ADAM9, CD109, TCEAL9, CCND2, STARD13, CCL7, ARHGEF18, SLCO4A1, EPB41L1, FNIP2, LAIR1, CLU, GPR68, MGST1, GAL3ST4, MATK, TRPV2, ECM1, UBE2D3, ITGA3, GCHFR, PC, CCL24, SC5D, PRXL2B, GALNT12, ALDH5A1, CREB3L2, IARS1, TIMP3, PLXND1, SCARB2, PCSK6, ERG28, IGFBP4, TTYH3, ADTRP, UBE2C, GCLC, HS3ST2, SEPTIN11, SYNCRIP, CHI3L1, CCL13, KCP, GM2A, LIPA, PODXL, EEPD1, SLC7A11, CAVIN3, NCAPH, RARRES1, PRDX1, TSPAN4, HSD17B14, MAP7, TMEM97, KIFBP, YWHAZ, CMKLR1, B3GNT7, COL8A2, PDIA6, SLC49A3, TNFRSF12A, MARCO, TNFRSF14, C1orf21, BMP2K, LHFPL2, EMP1, SLC12A5, FCMR, CD276, LILRB4, NABP1, EBP, LRP1, DHRS9, ADO, PLA2G15, DOCK3, BCAR3, ZWINT, TCF4, ACO1, ME1, VAT1, CAST, ITGB1BP1, RASGRP3, HSPB1, GPX3, DNASE2B, SUCNR1, ITGB5, SLC2A5, QPRT, RASAL2, BCAR1, FOLR2, CTSD, TOP2A, SNX24, GSN, S1PR2, ATP6V0D2, SCG5, SPON2, LIMA1, MGAT5, HSD3B7, SH3PXD2B, NOS1AP, STEAP3, KCNMA1, EPB41L2, SRD5A3, TACSTD2, ARHGEF11, CCNA2, CCL2, BDH1, PLPP3, TRIR, GNPDA1, SLAMF6, KIFC3, SULT1C2, BHLHE41, CYP27B1, STX4, GREM1, CD59, DENND2D, KCNJ5, TUBA1C, NQO1, ATP13A3, TREM2, SLC1A4, MT1G, SLAMF8, ITGB3, CD274, RNF213, ACAT2, ASPH, ACOT7, SEPTIN9, ZNF438, TMBIM1, GNA11, LACC1, HACD3, PRKAR1A, FAM111A, TMEM33, HNRNPUL2, PHF23, MT1X, FCHO2, AKR1A1, ACTN1, GAL, ST6GALNAC6, IGF1, CORO1C, PDPN, NRP2, ZYX, LITAF, MICU1, FBP1, LXN, ENC1, CDK1, AGRN, SRPK2, STMN1, PXN, ABHD12, DUT, HS2ST1, DOCK1, QPCT, C1orf122, MSMO1, FGFR1, RNF128, GBA1, MMP14, ARHGAP10, TXLNA, MGLL, TMEM273, OCIAD1, CD84, MYO1D, MFHAS1, TEX264, FN1, MAF, BEX3, EPDR1, MRAS, GGH, NCS1, COLEC12, SEZ6L2, PRXL2A, SORBS3, ASPHD1, EOGT, ST14, FADS2, NCK1, CFAP68, FDXR, PLA2G7, MDH1, MMAB, CEP55, YPEL4, LGALS3BP, PTGR1, TIMP2, PCYOX1, TMEM230, SDC2, SLC1A3, BOLA3, MDFIC, JAKMIP2, MAGED1, TACC3, HSD17B4, CYB5A, PTGS1, HTRA4, ATP1B1, NUSAP1, FBXO38, USP2, H2AC14, GNPTAB, METAP2, PPARG, ABL2, CDT1, AK3, CCL18, NES, SLC38A6, HPGDS, MERTK, TNS3, CNIH3, MFSD1, SLC9A7, TMT1B, ALDH7A1, SLC16A10, COL6A2, ABR, EMILIN1, SNX10, ARHGAP31, TBC1D2, SLC16A3, MMD, TSPAN15, CTSL, CYFIP1, FPR3, ZNF219, FABP4, COXFA4L3, OLFML2B, DAB2, SELENOH, RAB3IL1, SDC3, HPGD, LILRB5, DNAJB5, COX5B, MMP19, FSCN1, ALK, RGL1, FASN, FARP1, RPL6, C1QB, TRIP6, GPR34, TRIM54, CREBL2, RPS6KA1, MPND, CD81, PTPRO, TPRG1, TMEM117, DDAH2, TLN1, PDCD1LG2, NR1H3, FAM3A, CLDN23, LGMN, TNFSF13, TFRC, PLTP, DCSTAMP, P2RY11, NCEH1, CTSZ, TXNRD1, CTSK, PTGDS, PCLAF, TNFSF14, CTTN, SLAMF7, RTN4RL2, FECH, PROCR, ACOT2, BCL2L1, DUSP14

Column: pgen.1006641.s005.xlsx-Sheet1-Novel_Alternative_Candidate_Genes
Caption: **S3 Table**  Detailed curation of genomic regions associated with susceptibility to IBD(XLSX)  Click here for additional data file
Genes (64): ETS2, B3GNT2, PTPN2, DENND1B, PTGIR, CUL1, KSR1, RNASET2, STAT5A, PEDS1, RSBN1, CD302, CPVL, CTSA, SLC48A1, CALM3, THEMIS, SYK, S100A10, CXCL5, PLAU, DAB2, RAB5A, NBN, SLC39A11, PPIF, PRDM1, USP12, USP33, FTH1, HELZ2, DESI1, CEBPA, MIER1, PAPOLG, CAST, NADK, ZFP36L2, SP110, LRRK2, CSF3, CYRIB, RAB32, FCHO2, SIPA1, CCDC82, USP25, NOTCH2, INPP5D, ARHGAP26, NEU4, KLF3, AAGAB, SLC12A9, PLA2G15, RBM7, CAPZA2, DBP, MACROH2A1, SLAIN2, ANKRD33B, MBOAT1, HHEX, RGS12

Column: pgen.1006641.s003.xlsx-TF_all_data_GT20_r-0_75-Name
Caption: of the transcription factor genes within all of the co-regulated clusters is provided in **S1 Table**  Gene names and profiles of coexpressed transcription factor clusters described in Fig 1.(XLSX)  Click here for additional data file
Genes (482): TSC22D3, ZMAT3, CHAMP1, ZNF770, NR4A1, PPARG, MBD6, KAT8, EGR3, NCOR1, DPF2, L3MBTL2, RCOR1, SREBF2, MLLT6, GTF3A, MITF, ARID5B, MBD4, OVOL1, PSPC1, ZNF589, DDB2, PURA, RC3H2, MEF2C, NFKB1, IRF4, MAF1, CAMTA2, FLI1, TCF25, SNAI3, BBX, ZHX3, TUT4, ZNF414, ZNF621, ZBTB1, NFIC, ZNF622, ZC3H6, ZFHX3, ARID3A, RFX5, YBX1, SMARCA5, LCORL, ELF1, NFIL3, MSC, CREB3, IFI16, HES2, NFXL1, NFKB2, NRF1, RXRA, HMG20A, ZBTB41, ZBTB43, POGZ, YEATS2, ZNF263, VDR, TGIF1, SOX13, ZNF763, NFE2L1, SMARCC1, TOX4, IKZF1, ZFP91, ARID1A, ZNF200, HLTF, GCFC2, ZNFX1, SFPQ, PRDM1, NFKBIZ, PURB, ZNF296, KLF13, MTF1, JUN, PLAGL1, TAX1BP1, TSC22D4, DEAF1, SOX7, ZHX1, ZNF410, MEF2D, ZNF7, PPARA, SKIL, TSC22D2, USF1, NFATC1, KMT2E, TERF1, NCOR2, RERE, ETS2, ZNF106, MBD2, MIER1, SP3, ATF2, NCOA6, ZNF710, PLAGL2, RUNX2, STAT2, ZNF655, EGR1, PBRM1, BOLA1, SMAD4, ID2, FOXP1, MYC, YBX3, RELA, GABPB1, EZH2, L3MBTL4, MXD4, ZSCAN18, USF3, KRABD5, ZNF134, SP140L, ZNF714, NR2C2, HHEX, ZC3H14, KAT6B, ZNF160, SP140, ARID4A, SRF, ZNF189, EGR2, RBPJ, ZEB2, ZSCAN25, LRRFIP1, ZNF618, TUT7, THAP5, PREB, ZNF276, DMTF1, IRF1, ZNF761, FOSL2, TFE3, ZNF664, SMARCD1, NFKBIA, STAT3, NFKBIB, KDM5B, ZNF598, ZNF384, ZXDC, ZNF746, FUBP3, MYBL2, RCOR3, ZBTB10, RUNX1, NCOA4, BATF, LRRFIP2, PHF5A, NR1H2, ZNF195, CREM, CREBBP, ZNF428, ZC3H4, ZNF362, HSF1, SP110, CBFB, ATF4, POU2F2, TFCP2, BACH1, KAT7, DBP, TEF, TCF12, ZNF350, ATF1, CIZ1, RELB, ATXN7, BATF3, TADA2B, CEBPB, ZNF787, ZNF267, HLX, TFDP2, BCL3, SLC30A9, ZNF107, KLF6, TSC22D1, CEBPD, ZNF549, BCLAF1, SNAI1, ZSCAN29, SMARCA2, ZNF45, ZNF326, CTCF, ZNF776, CERS6, ZBTB2, ZNF117, CNOT4, RARA, EPAS1, ZNF277, BMAL2, CREB3L2, RBM22, MAFK, YY1, E2F4, NR4A3, ESRRA, TFAM, TP53, ZNF503, ZNF654, ZNF451, DNAJC2, NFKBID, MAFF, LCOR, NFX1, ZNF609, ZNF581, KLF7, ZNF219, ZC3H7B, MBD3, MAX, ZNF292, ZNF703, JUNB, ZNF697, MXI1, CSRNP1, ZC3H12A, HIF1A, NFE2L2, ETV5, ZNF593, ZBED5, FOS, ZNF385A, REL, PRDM4, ZNF721, GMEB2, KMT2A, KLF5, UNK, STAT5B, DRAP1, PCBP1, ZNF653, ZNF506, ARID5A, FUBP1, KAT6A, ZNF562, FOXK2, KLF2, ZNF83, DNMT1, AEBP2, ZMAT5, AKNA, THAP3, BATF2, FOXN3, KLF16, ZBTB46, ZC3H7A, ZBTB11, GATAD2B, NR1H3, JDP2, FOXP4, YEATS4, ZBTB9, ZNF574, MLLT1, TBX19, SMARCB1, TCF4, ZNF35, ZNF467, CXXC1, MAZ, ZKSCAN1, ZBTB48, CREBL2, HSF4, ZNF580, ZNF582, MBNL3, IRF8, SMARCD2, TFDP1, GMEB1, ZNF138, ZNF316, NCOA3, SSRP1, ZNF274, TFB2M, ZNF268, FOXN2, STAT4, NR2C1, TRPS1, ZZZ3, ERF, PHB1, TCF3, ETV3, ELK1, PCBP2, XBP1, TFEB, ELF4, ZNF669, DR1, ATF5, HMBOX1, HES6, ASH2L, ZNF140, CEBPA, MAF, E4F1, ETV6, IRF9, IRF3, SMARCC2, PRDM2, DNAJC21, ZNF12, ZC3H13, TOPORS, PCBP4, NFAT5, RUNX3, ZNF282, DNAAF9, MYSM1, PHF20, ANKZF1, LYL1, IRF2, MTA3, KDM2A, GABPA, KLF3, BOLA3, PHTF2, CDC5L, ATF3, PCGF6, TFEC, ZNF641, ZNF398, KDM5C, BHLHE41, TBPL1, KLF9, AHCTF1, GATAD1, PARP12, ZNF646, SATB1, ZNF706, STAT6, JUND, NFRKB, ZNF768, PARP1, HOMEZ, SMAD3, CREBZF, STAT1, MLXIP, PLEK, TET2, ZNF513, NFKBIE, WIZ, ZFP36L1, JARID2, UBP1, ZBP1, ZNF254, MBD5, ARID4B, ENO1, AHR, MIDEAS, RREB1, ZBTB38, ZNF585A, DDIT3, CREB1, JAZF1, ZNF358, TGIF2, KDM5A, ATRX, SP100, ZNF431, MIS18BP1, NCOA7, FOXO3, HMG20B, GTF2I, ID3, ZHX2, ZNF529, HESX1, MTA2, KLF4, ZNF592, ZGPAT, SMAD1, HBP1, FOXK1, ZFYVE26, ETV7, ZNF100, USF2, THRA, ZNF264, THAP2, ZBTB7A, HIVEP2, AFF4, ZNF207, CSRNP2, SP1, MGA, ZNF79, IRF7, ZNF791, ZBTB21, HES4, SMARCA4, ZFP36L2, THAP7, ZNF672, UBTF, NFIA, STAT5A, PBX3, NFYC, SPI1, SREBF1, NFATC3, RXRB

Column: pgen.1006641.s007.xlsx-gene_names-AB464084
Caption: a gene name, and the larger set of 2400 promoters analysed in Fig 7 (**S5 Table**)  The set of promoters regulated in monocytes by activation stimuli and down-regulated during differentiation.(XLSX)  Click here for additional data file
Genes (330): TRIB1, NFKB1, ZEB2, PSMB8, LAPTM5, MIDEAS, APBB3, NUBPL, UBE2D1, TMEM140, LAP3, APOBEC3A, RNF24, SRC, IFIT3, SMAP2, CHIT1, UBR1, PTPN6, NRG1, LONRF3, GCH1, KMO, UBQLN2, NDST2, CD300E, P2RY14, CD48, DDX60L, MNDA, ANKRD22, B3GNT5, WIPF1, STK40, MSRB1, STX11, SAMD4A, IFI16, GK, IFIT5, ERICH1, ARFIP1, MEFV, PDSS1, TGOLN2, SNX20, SH3BP2, EML4, CREBRF, RIT1, NCOA4, KRCC1, RNF19B, CFP, TMEM144, CALHM6, CXCL9, RBP7, RNASEL, LYN, DTNB, THEMIS2, LACTB, SLC43A3, SAT1, TAP1, PFKFB3, FPR1, RNF149, LRRK2, FPR2, PARP14, GIMAP5, TLR8, CD109, CSGALNACT2, RALGDS, MTHFR, ZMIZ1, ASGR2, SNX10, LHFPL2, LGALS8, ERLIN1, PLAAT4, CTSS, ZDHHC18, GTF2B, CASP4, SP100, ARL5B, ETV7, SEMA6B, LRRC8C, SAMD9, PRR5L, FBXO6, TERF2IP, TNFRSF14, LMTK2, BRCA2, TRIM25, SLC31A2, TRIM22, PSEN1, CUL1, LYZ, ZNF267, APOL3, MYD88, CA13, SOD2, TLNRD1, SPI1, SERPINA1, SMARCD3, IL10RA, BTBD19, WRAP53, SP110, ADGRE2, FNDC3A, SIRPB2, CXCL10, ACSL5, SLC25A37, TNFAIP2, CASP5, TICAM2, IRF1, MLKL, CMPK2, ANXA2R, MX2, RCBTB2, SLC22A4, MTMR6, LILRA6, GNG5, TTLL4, RBMS1, CGAS, TRPS1, RBM7, GPR35, IRF2, LITAF, MTHFD2L, IL15, IFNAR2, MYO1G, ZMYND15, NOD2, ADAM17, SERPINB9, TM2D3, ZAR1L, ACSL1, DAGLA, FBXL5, APOL4, TMEM51, RARA, RMC1, TLR4, IL4R, OLR1, CNDP2, SOCS3, CIMAP1B, SAMHD1, IL27, EPB41L3, IRF7, CASP1, FFAR2, C19orf38, TAGAP, PLEK, TOR1B, LCP2, CXCL16, MECP2, PDE4DIP, IL6R, ICAM1, VRK2, RLIM, SLC49A4, XRN1, MVB12A, FGR, AKAP13, PLXDC2, CD226, HLX, ZCCHC2, EPSTI1, BACH1, RASSF5, BLOC1S6, RNF144B, GBP2, ANTXR2, UTRN, LILRB2, KCNJ15, FLVCR2, GAS7, RUNX1, ZNF655, UBAC2, BBX, IFI30, APOL6, BCL3, ADAM19, GBP4, ARHGEF10L, YTHDC2, TRIM69, PCGF5, NMI, SECTM1, NAMPT, RBM47, VPS9D1, WAS, FYB1, ATG3, HCK, PLEKHF2, DSE, CD53, MTHFD2, TRIM38, GBP1, ZNRF2, SPOPL, MXD1, VDR, EAF1, SMCHD1, SIPA1L1, ATR, SCARF1, NLRC5, KYNU, KHNYN, ABHD12, GBP5, HCAR3, IRF9, MCTP2, MANBAL, TLR2, SEZ6, SH2B2, MCUB, PPP1R15B, CSF3R, PLEKHG2, PTPRC, PATL2, TREM1, ANKRD12, RSAD2, ARID5A, STAT1, IRF5, MOB1A, LIMK2, PTAFR, ELF4, HCCS, C3AR1, RASSF3, CYP1B1, PHF11, TNFSF13B, GIMAP8, PSTPIP2, ADGRE1, IL31RA, VCPIP1, GPR33, PPIF, STAT2, BCL6, PARP9, PPP4R3A, GSAP, UBE2D3, GRINA, PLSCR1, JAK2, NAAA, SUSD6, UBE2Z, SLC9A8, CAST, DENND1B, NSMAF, SIGLEC12, FGFR1OP2, LILRB3, ANPEP, SBNO2, ZNF804A, RP2, PPCDC, RPS9, WARS1, IRF8, HAVCR2, TREML4, CCRL2, PML, PRDM1, TGIF1, TNFRSF1A, SEC24A, CD14, TSG101, UBXN11, NCF2, RELA, HAPLN3, NINJ1, CASP10

Column: pgen.1006641.s008.xlsx-Sheet1-Gene_Name
Caption: response, we searched PubMed to identify mouse knockouts that impact the response to LPS. **S6 Table**  Literature survey of mutations in mice associated with altered responses to LPS in vitro or in vivo.(XLSX)  Click here for additional data file
Genes (144): P2RX7, AOAH, DAGLB, SOCS1, TGM2, DUSP5, CCR2, SERPINA1, CMKLR1, SCARB1, SIK3, KLF4, RPL13A, RAB39A, CD33, GABARAP, USP25, IER3, CFLAR, IL19, LYN, IL27, NFKBIZ, PARP10, BACH1, RICTOR, APOE, MAF, TNFRSF4, TRPM2, CD83, RBCK1, SCD, CD9, NRROS, GIT2, TBK1, IRAK4, NLRP12, BIRC3, TNC, NOD2, ADAM17, TREM1, NR1D2, PDE4B, ATF3, SYK, ITGAL, PDCD1LG2, HCK, PELI2, IFIT2, ADORA2A, SRC, SMAD3, GPNMB, ENTPD1, CD52, NSMAF, TIA1, ARF6, MMP7, FPR1, CAMKK2, NR3C1, ABCA1, PTPN2, TYK2, TIPE2, PRDM1, SIRT1, CD180, XBP1, STAT2, TRIB1, AKIRIN2, VAV1, PLAUR, STK11, TRPV2, PARP1, GPR183, TREM2, TXNIP, FOXO1, CTCF, ITGAV, APOC1, CASP4, ANXA1, PLCG2, CEBPB, S100A9, NUPR1, MFGE8, TRADD, BCL3, SERPING1, KCNN4, RHBDF2, TIMP3, PARP14, ZC3H12A, SESN2, CTSB, STAT4, P2RX1, ARRB2, DGKZ, CXCL10, ILK, LITAF, MMP9, CLIC4, CBLB, CYLD, KLF6, STAT3, LTB4R, AHR, IL10RA, RGS10, ARHGAP15, SIGIRR, GPR84, UNC5B, FCMR, SPRED2, STEAP4, MSR1, IKZF1, PELI1, ADAM10, SOCS3, NFIL3, DDAH2, APPL2, CASP1, CNPY3, DUSP3, EBI3, HCAR2, IL23A
